Paper: PMC10687850
Gene lists read by software from the paper's tables and supplementary files (Rummagene). Names were converted to human gene symbols, whatever the organism studied; row order is not kept.

Column: 13287_2023_3579_MOESM1_ESM.docx-0-Gene
Caption: real-time PCR Detection System instrument (Bio-Rad Laboratories). Primer sequences are provided in Additional file **1**  Additional file 1: Table S1. Primers used in the study
Genes (8): WARS1, CD274, PTGES2, GAPDH, ACTB, IDO1, IL2, TNFAIP6

Column: 13287_2023_Article_3579.nxml--Gene_names
Caption: expression in prMSCs. At the same time, 22 proteins were expressed de novo (Table **1**)  Proteins expressed de novo in prMSCsPVRL2ATG3ATP5F1USP18OASLEIF4HIDO1OAS3STAU1LONP1BST2LG3BPGBP4ISG20PLEKHA4CMPK2DTX3LOAS1IFIH1MX2MX1IFIT2
Genes (21): IDO1, OAS1, LONP1, OASL, MX2, EIF4H, NECTIN2, DTX3L, IFIT2, OAS3, PLEKHA4, STAU1, ATG3, IFIH1, CMPK2, GBP4, ISG20, MX1, USP18, BST2, ATP5PB
